Source: Rummagene, which extracts columns of genes from supplementary tables. Genes are given as human symbols even where the study used another organism, and not in the table's order.

Genes (61): ACE, ADAMTS13, ADIPOQ, AGER, ALOX5AP, APOA5, APOE, CAPN10, CCL2, CD14, CRP, EPHX2, F12, F13A1, F2, F5, F7, FGA, FGB, GCLM, GP1BA, GPX3, HIF1A, HLA-B, HLA-DQB1, HLA-DRA, HLA-DRB1, HSPA1A, HSPA1B, HSPA1L, ICAM1, IL1B, IL6, ITGA2, ITGA2B, ITGA3, ITGB1, ITGB3, KL, MIF, MMP3, MTHFR, NOS3, NPR3, OLR1, PDE4D, PLAT, PON1, PON2, PRKCH, PROZ, SELE, SELP, SELPLG, SERPINA1, SERPINE1, SLC6A4, SLC9A1, TLR4, TNF, VWF
Column: pone.0124632.s001.docx-0-Gene_name
Caption: which are ALOX5AP, F2, F5 and NOS3. The detail information could be seen in **S1 Table**  Genes associated with ischemic stroke from two resources.(DOCX)  Click here for additional data file

Paper: PMC4425521
